Paper: PMC3903419
Source: Rummagene, which extracts columns of genes from supplementary tables. Genes are given as human symbols even where the study used another organism, and not in the table's order.

Column: v1.xml-Table_7_5-Gene_name
Genes (11): CHML, RBM8A, NSD2, CKS1B, IFI16, ALG9, CHMP3, TRMT1L, UTP25, XRCC4, AMOTL1
